Paper: PMC6360186
Gene lists read by software from the paper's tables and supplementary files (Rummagene). Names were converted to human gene symbols, whatever the organism studied; row order is not kept.

Column: Data_Sheet_1.docx-0-Gene
Caption: candidate genes were included due to their putative involvement in the dopaminergic pathway (see **Supplementary Figure 1**)  Click here for additional data file
Genes (9): COMT, DDC, DRD2, DRD3, SLC18A2, SLC22A1, SLC6A3, SLC7A5, SV2C
